Paper: PMC11865344
Source: Rummagene, which extracts columns of genes from supplementary tables. Genes are given as human symbols even where the study used another organism, and not in the table's order.

Column: IMT2-4-e267-s001.xlsx-Table_S4-Table_S4_The_differentially_expressed_genes_in_the_longissimus_dorsi_between_small-tail_Han_sheep_and_Hu_sheep
Genes (453): FAM240A, PKHD1, UPK1B, ZNF750, AMPD3, MYBPHL, AQP3, SCML4, ZNF385B, METTL27, SNTG2, CD274, SLC14A1, LMO1, CCR6, DIRAS1, KLF11, KCNE1, AMOT, ZNF488, TGM3, SDS, ANKS1B, GPAT2, FAM89A, CDC20, EDA2R, SNTG1, CD14, SLC6A4, MNS1, BASP1, FFAR4, CA3, SPC24, UGT8, QPRT, CORIN, KLB, ACTL8, HS2ST1, GRIA3, RETREG1, GGN, DLK1, ZNF597, NPPC, LRRC55, SLC16A14, FSTL4, ADORA2A, MSC, MISFA, ASPHD1, PACRG, RFLNB, SCN2B, FOXD1, NSG1, AFF2, DRC11, PARD3B, SLC46A2, ANKRD22, CIDEC, SPTA1, GRIA1, LIPG, DDO, SERPINB12, TMPPE, SPP1, NFIB, LKAAEAR1, BMP3, UCP3, RELN, CDH4, SLC24A1, LIX1, XIRP1, OTOR, RNF43, STRA6, P3H2, ACVR1C, SFRP5, KSR2, LRP4, GIPR, NXPH2, MRLN, DDX21, STAC2, IPO7, IL6R, RORA, IQANK1, MAPK15, KCNE4, RBP1, PLA2G5, ADAMTSL3, GPR25, AQP1, TREM2, GSDMB, PIP5KL1, CALCR, RECQL4, BRME1, C1QB, CNTN3, FRZB, TNFRSF13B, GAB2, MESP2, ERICH4, TXK, FABP4, CADM2, MAPK10, ACOXL, FOXO3, ARRDC2, HS3ST1, TAGLN3, CGNL1, PITX3, LMNTD1, SLITRK2, FOXO1, PRRG4, SMIM10, KCNK2, FOXO6, PLEK, AR, CLIP4, DUSP1, SETD7, APOC2, CDKN1A, USH1G, CEACAM16, EFHB, VEPH1, BCO2, AOC1, HSDL2, CCN1, PLS1, CXCR4, MYOM3, WNT16, ACP4, TSSK1B, CRIPTO, CISH, TNFRSF25, CCDC71L, MROH6, RASSF7, XDH, SPTB, C1QTNF3, CIPC, PAQR8, CACNA1B, PGBD5, UGGT1, GAS2L2, PAX3, IQCN, PADI2, ENAM, NPTX2, NLRP6, PPDPFL, MMP11, TMED8, EPHX2, COL14A1, NCEH1, BMPR2, SELP, STAG3, RERGL, BHLHE40, SYNPO, SPATS1, CFHR5, NOS1, MYF5, TOGARAM2, AOX1, GPR62, SESN2, PSAT1, TCEAL7, MYL3, MATK, ZDHHC23, RASAL1, CDA, LARGE2, ACSM1, PIK3R1, LIPE, THADA, NCS1, ABAT, CD7, MEIOC, SLC12A3, ZBTB16, CHRM1, FOSL2, CACNB4, TRARG1, COL19A1, WDR27, ACKR4, NRG2, TNFRSF12A, CHRM3, SHISAL1, SCN7A, SSC5D, CACNG7, CLGN, RBFOX3, CDH18, CSMD2, ACSM3, ZNF469, RIMS3, ACACB, SLC25A42, CDKL5, KCNAB1, CSF3R, ADORA1, SYNPO2, CNGA2, HR, TBX15, LGI2, TENT5B, CA12, SPPL2A, FABP3, SESN1, SLPI, APCDD1, TMEM236, GRHL3, ANKRD66, ADIG, RTN4RL2, ENTPD8, IL32, MYOM1, ANKFN1, ISG20, PDE3B, CDH26, SYT13, MUC19, FKBP5, FMO4, SLC46A1, HES5, PLCH1, OTUD1, FAM221B, LPIN1, FAM221A, KCNJ8, TRH, ANGPTL4, GLDN, NAV2, ESR2, PRX, CIMAP1D, GREB1, ART3, PFKFB4, SV2C, PLIN4, DMRT1, KNG1, SCT, FAM133A, LMCD1, ZNF385C, SLAMF9, MYH11, PDK4, MICAL2, KCNG3, TESC, RAB29, LRRC3B, S100G, ESYT3, CRABP2, WWC1, MYH13, SLAMF6, TEX13B, C1QC, NT5C1A, DMKN, LOXL4, PPP1R1B, HMBOX1, CPT1A, KRTCAP3, GP1BB, TMPRSS13, SLC7A1, TMIE, DPP6, KCNMA1, COL11A1, ADIPOQ, SLITRK1, ZCWPW1, RPL36, CDH23, NR4A1, MAL2, UGP2, PRR5L, PYROXD2, CCDC30, ST8SIA5, EGR1, DBNDD1, SLC1A2, ZMAT1, CCNI2, KY, TFRC, MMP9, CEBPA, GPR20, DOK6, DBP, SCN3B, IGFBP7, BRINP1, C7, HIGD1B, PRKAR2A, TLN2, FAM43B, CCL24, PDLIM4, ERFE, STMN2, FAM217A, ZNF106, COL12A1, CARD11, RCAN1, ARMC12, ARL2BP, TLR8, ESM1, MYL10, SERPINA5, THBS2, LRRC23, CSRP3, HOXB5, BDNF, NELL2, ALDH3A1, SLC6A16, CYTL1, GADD45G, CCL16, C1QTNF6, CD101, C6, F13A1, NOD2, HPCAL4, VNN1, CLDN1, SLC27A6, KLK13, FOS, MRC1, ATCAY, LRP1B, NKX3-2, TTLL2, F5, THRB, ATP7A, SEZ6L2, DNAH8, HMOX1, HOXB3, HCN1, MLYCD, SGK2, PLIN1, INHBE, PTPRO, CYP1A1, MAP3K7CL, PKMYT1, KCNK15, FGF6, IL33R, CD200, PTGES, CCDC197, SLC22A1, FMO2, SERAC1, IER3, ANKRD37, LPCAT2, CHODL, FAM161B, ABHD2, PDE4D, TNFSF15, GALNT15, GLYAT, UTS2R, KAT2B, LAMC3, ECHDC3, PLXNA4, NTF3, PIK3IP1, HADHB, ABHD15, HIF3A, ZNF157, SEMA5B, COL28A1, KCNK12, SLC7A6, TSPAN1, ZNF473

Column: IMT2-4-e267-s001.xlsx-Table_S6-Table_S6_The_house-keeping_genes_for_each_of_eight_breeds_of_herbivores
Genes (2163): METAP2, PQBP1, FBXW4, MFN1, ZNF154, MVB12A, MRPL15, MAP3K7, RNGTT, TFDP1, MED26, DCUN1D3, ATXN2, PMS1, CCNT1, ABHD4, UPF2, CD2BP2, JMJD6, SAP18, GEMIN2, GTF2F1, CACUL1, PTS, UTP6, CLP1, PPM1A, KPNB1, USP19, MRPL13, SMIM12, TOP3B, CCDC124, NUFIP1, DARS1, TOR1A, ATP5MG, AMZ2, NOA1, ARFRP1, WDFY1, LTO1, UBA2, FBXO22, PTCD3, RPL26L1, RPL7L1, TOMM7, GEMIN4, REX1BD, COG1, EEF1E1, GAA, PTDSS2, NEMF, DDX19A, SYNJ2BP, EXOSC5, MICOS10, CAPZB, SF1, GLI4, RAD17, UBQLN1, CDC5L, SWSAP1, FASTK, PSENEN, MKLN1, NR1H2, GIGYF2, BCAP29, MAP2K5, ZXDC, EDC3, PPP1R35, TMEM201, SART1, MRPL44, PRKAA1, EIF2B4, HLCS, ZNF408, GLRX3, FAF1, MPHOSPH8, DNLZ, ZNRF1, WDR18, TAF10, FASTKD4, SNRPB2, RBM42, PRKAR2A, DHX38, LAMTOR4, UBR5, TARS2, MED20, PTPN9, SRP68, PRPF3, BOD1, EIF2B3, PDE12, RALGAPB, ZNF329, RAB21, UBL7, TRUB2, TMEM70, PLAA, MED21, STUB1, HDGF, EEFSEC, ROMO1, KAT5, EMC7, SH2B1, DMAP1, KLHL36, TMA16, SMIM30, ZHX2, VPS26B, CIAO3, CTDNEP1, PUS1, TRAP1, SUMO1, ABCF2, MIB2, CDC40, ADSL, MCRS1, EXOC7, USPL1, TMEM126A, FLOT2, TSR1, METAP1D, EIF1AX, RAE1, TMEM185A, TRAPPC11, C1D, ZNF213, QRICH1, UBC, MRPS25, GPATCH3, TMED2, GOSR2, NUTF2, STRN4, RBM41, ZW10, MRRF, MFAP1, PPDPF, CCT3, THTPA, PPP2R2A, HSPA14, WDR4, UBE3A, SLC4A1AP, SAP30BP, CHCHD5, EIF4E2, MRPL34, NDOR1, MRPL40, RPP30, CUL2, PSPC1, PSMD9, PSMC2, SNX1, IMMP1L, SEC13, GTF2B, BANF1, ZNF777, UBE2Z, SDR39U1, ING1, COMMD9, ZC3H15, ORMDL1, RAB35, CAB39, VCF1, METTL22, VPS35, NAXE, ADIPOR1, API5, TBP, DHX36, TAPBPL, ERCC6L2, SRPRA, RFT1, FBXW2, CSE1L, NFKBIL1, ZNF629, ELAVL1, POLR2I, CRLS1, DNAJC2, RCHY1, MRPL1, PSKH1, ARAF, USP14, RNF168, UFSP2, SMIM19, UBE2L3, ALKBH3, WDR36, YTHDF2, GGNBP2, FBXL12, NOC2L, PSMD13, TSTD2, SZRD1, SYNCRIP, CEBPZOS, KCMF1, BYSL, SYMPK, FAM149B1, ITGB1BP1, LETMD1, EIF4H, CEP83, TIGD2, ATG2B, IDH3G, RNF139, EIF5A, CDC26, PTP4A1, CINP, SLC9A8, AAMP, NUP88, PCYT1A, CUEDC2, ESF1, FARSB, HEMK1, MICOS13, DUS2, BCKDK, PPP1R8, IARS2, ATP5PO, PSMB3, PPAN, R3HCC1, INTS11, ELOC, NDUFA13, MTRF1, ZNF2, SRSF4, TUBG1, RPL7, SCYL1, ZNF628, ZBTB40, CNOT4, UBA5, RCC1L, LZIC, SUGT1, MRPS23, SIKE1, SNRPA, EIF3I, STIP1, TMEM115, NFU1, RAD23B, COX20, COPS3, RPA1, SART3, NTPCR, MRPS26, ZC3HC1, RRP12, EPRS1, CREBBP, SELENOH, NF2, DHRS7B, ZDHHC4, CUL5, MTIF2, CCDC28B, DDX41, NSMCE2, MRPS33, MRPL48, RABGGTA, STK25, THOC1, NOC4L, DDX59, FLOT1, NDUFB9, TPRKB, MED18, KBTBD2, ZFX, FOXJ3, ANKRD39, KLHDC4, COP1, RANBP10, ZNF322, PSMA7, FBXO38, GPATCH1, CCNL2, WDR55, HIRIP3, GTPBP10, MEA1, KHSRP, FARS2, MRPL41, ZNF639, TOP3A, ANAPC10, RRAGC, COX4I1, DNAJC25, CWF19L1, TRMO, ELP3, FAM50A, CDK5RAP1, DCAF5, LIN37, LANCL2, NELFA, BRF2, NABP2, UBXN4, USP16, RBM17, AMER1, RNF25, AKAP8L, NAP1L4, NHP2, ZDHHC24, CRNKL1, SLC25A32, SDHAF3, DENR, GRWD1, MRPL10, SMARCA2, ORC2, PNPLA4, PPM1G, ANAPC4, PANK4, ACTR8, PSMA3, KGD4, ZMAT5, RAB22A, CUL4A, MRPL35, DDX23, MRPS14, PRDM4, FLCN, ZNF181, VARS1, DNTTIP1, TEFM, GSPT1, WASHC1, COG8, UBE3D, COQ5, ZNF398, CDC73, TSC1, CUTA, CACTIN, SF3A3, MRPL27, DUSP23, ADRM1, POLDIP2, VAPB, TMEM187, SNX15, TRMT11, VPS4A, POLG, POLR2E, ARCN1, GTPBP8, NUBP2, IGHMBP2, PELP1, HAX1, OVCA2, BLOC1S5, RPS6KB1, GZF1, EXOSC4, ZNF473, ARL10, EMC6, MRPS16, ANAPC7, GART, NDUFA11, GATB, INTS8, RAB11A, POLR1E, NOP10, SFR1, NFX1, USP15, UFD1, THAP1, ATPAF2, IPO7, PRPF18, ZNF76, TADA2B, WHAMM, ARFGEF2, HGS, PRPF6, ZSWIM8, IK, MLST8, CDKAL1, LSG1, PEX11B, DDX51, CREBZF, RPL4, CLPP, RPS13, FAF2, PDCD5, TOX4, MTERF1, KAT2B, RBM7, NSRP1, TPT1, SNRPA1, ATG9A, MRS2, DDB1, RAD50, SRP19, ATE1, ITCH, EIF3B, RBBP5, NOM1, WTAP, SDF2, HNRNPUL2, SAMM50, NEURL4, TASOR2, TBCC, SLC35B1, YJU2B, NPRL2, NAA30, MNAT1, DCTN4, TFB2M, UQCRH, URM1, PARG, IARS1, BRD3, EIF4G1, PDCD10, TBC1D9B, MIS12, POP7, PSMG3, TATDN1, COPS2, HNRNPA2B1, TFDP2, LSM5, BRCC3, LRPPRC, RTF2, RBM48, RNF114, YIPF5, UBE3B, MRPS18A, HSPA9, MKKS, NDUFAF1, PWP1, USP9X, ABHD17A, CDC16, PSMC1, EIF2B2, AK6, ZFP91, PCID2, WDR24, COQ6, SRSF1, SAFB2, YY1, ERGIC2, DHX16, GEMIN5, UBXN2A, RNF216, MPHOSPH10, BLMH, OAZ2, MRPL38, RNF10, TAF7, SERF2, GTF2E2, MTG1, UROD, MBD1, TOMM5, KPNA6, EYA3, RPRD1B, BUD31, USE1, CNOT11, TOMM6, RPN1, EIF2D, PARP2, PPHLN1, LAMTOR3, ANKRD16, TRMT1, ING4, PSMC5, UBAP1, CWC15, UBE2R2, SENP6, PRORP, POLE3, GSTCD, BRD4, EXOSC3, RPA3, TSNAX, INO80B, NUDCD2, CRTC2, DNAJC19, ARFGAP1, CAMLG, ZC3H11A, PURB, ATF6, PPA2, MTHFSD, CRADD, RPS28, SYS1, SPSB3, DCAF12, CTU2, PRPF8, AKT1, LYRM9, PSMC3, DUSP22, SUOX, MOCS2, KYAT3, YTHDF3, SPTY2D1, EIF1, EIF3G, USP4, RAB9A, DXO, AFG2B, GTF2H4, SETD1A, CCZ1, INTS4, SSR3, TMUB1, EMC2, MRPL46, BRD2, RMND5B, GPKOW, BABAM2, TMEM219, PTCD2, LSM10, RNASEH2C, MTRR, UCKL1, GUF1, ALKBH2, DERL2, INO80C, MCCC2, IRAK1, CARS1, CRIPT, MRPL55, MAPKAP1, DGCR6L, TXLNG, CTNNBL1, SSR1, ENY2, EIF2S3, TCF25, IBA57, ABT1, YBX1, TTC1, COMMD7, RPAP1, OSGEP, ZNF574, ELOB, TIMM10, SMIM26, EI24, TBL3, CCT5, LSM1, TRIM4, PDSS2, LRRC47, ZNF212, FAM32A, RBM45, NSUN4, CCDC174, WDR20, EIF3M, CCDC127, EMC8, UBR1, THRA, POLR3D, EIF4EBP2, HARS2, GOLGA2, FEM1B, TSN, ATP5MC2, MIF4GD, BFAR, DENND4B, SEC24C, TNRC6A, ZBTB17, ZNF526, TWNK, CWF19L2, TFPT, BTF3L4, FUNDC2, MKRN2, RMC1, RNPEPL1, DCAF8, NR1D2, ATF1, POMP, RBIS, COX11, PHRF1, LARP4, PTP4A2, DELE1, TRIM23, CDPF1, CNOT3, REXO1, ATXN1L, ATP5MK, ZNF565, FBXW5, NARS2, LSM12, ZNF830, CLPTM1, STRN3, BSDC1, SEC23IP, IMMT, ARL5A, DCUN1D1, POLR3K, CEP44, UBOX5, POLR1A, HECTD1, ATAD1, UBE2M, CSNK2A1, TMEM250, PIGC, SLIRP, BABAM1, EIF3F, MRPL24, ZNF384, HDLBP, ZNF75D, SDHAF1, CRKL, PYM1, PGGT1B, TMEM69, ZNF592, ATP5MJ, ARIH1, TIMM13, NUDT9, LAMTOR1, SSRP1, GTPBP6, CLDN12, IMP3, RBM27, MED7, DUS1L, NAGPA, THAP9, AXIN1, FUBP3, MRM2, PYURF, OAZ1, PLRG1, GPS2, EIF3J, FIZ1, FAM114A2, MRPS31, RRS1, TXNL4A, MRPL32, PIGBOS1, RSRC2, DHX57, DPF2, CCNQ, STX4, WBP4, VPS26A, PEX26, MTMR3, CIZ1, TSPAN17, RPAP2, IFRD2, PPP6R2, NUDT22, RNF166, UBL4A, GTF2A2, METTL23, ANKRD11, NARF, SLC35A4, ZBTB14, MTFMT, ALKBH8, TMEM109, TBCE, EIF3H, STK11, MRPL19, VPS13A, ISOC2, AASDH, EIF3CL, SPPL2A, CCDC90B, XTBD1, PET100, MED4, TRIM52, DDX55, TAPT1, DPY30, MOCS3, NAA15, LIN54, UBE2E1, ZNF792, POLR2F, TJAP1, PRPF31, DNAJC17, MRPL45, CERT1, RBFA, FCF1, NDEL1, GCN1, RWDD4, CRBN, POLR1C, UBE2G2, TMEM131, RRP15, BRD9, AAMDC, CNIH4, STX8, SLX9, VPS36, CUL3, ZC3H13, TIMM50, TAF12, DYM, STRAP, VPS25, FASTKD5, TEPSIN, ANKLE2, YME1L1, GTPBP2, STAU1, PSMD7, GATC, VPS16, ZNF706, INTS1, CHMP6, SSU72, TOB2, PCBP1, MLX, HDAC3, EXOSC2, TACO1, PARL, TMEM14C, TXN2, INO80, CHAMP1, SPG7, NEK9, NSUN5, FAM76A, PSMB1, RTCB, DNAJC11, LRIF1, CSNK2B, MED1, ALKBH1, EXOSC1, NUP62, ZNF8, EIF2A, UBP1, POLR1H, COPS7B, GFER, BCCIP, RAB18, XAB2, MIEF1, AFG3L2, RNF121, PNKD, TOR1B, LRRFIP2, APEH, FAM193A, DNAJC7, CWC27, ASH2L, USP47, SNUPN, ERCC3, LACTB, AP4S1, ISCU, SP2, HSPBP1, TUFM, COIL, OGFOD1, TNPO3, NSUN2, TPD52L2, FXN, PRKACA, ZNF207, EIF3A, PDCL3, TRAPPC8, RSL1D1, MRPL53, WBP11, USF3, NUP85, VBP1, NDUFS4, SUPT6H, ZC3H8, SDHAF2, HIKESHI, LYSMD1, MRPL47, ASB3, MTX1, COQ3, BMS1, PPP4R3B, EMC1, KDELR1, SYNRG, NFYC, GTF3A, PSMC6, NOSIP, MORF4L2, DGCR8, TYW2, BNIP1, SHARPIN, RIOK1, DDX1, RERE, HNRNPH3, PAIP1, SMCR8, ZNF32, PPP6R3, TDRD3, EEA1, PSMA4, HERPUD1, RRP36, NFS1, ZCCHC8, EIF3K, MRPL54, GPATCH4, HSF1, ATRIP, FUS, PBRM1, NPLOC4, NDUFA5, DAP3, GTF3C5, ZNF768, NTMT1, TOMM70, CMC1, ATPSCKMT, UBE3C, NPEPL1, GTF2F2, FAM185A, RPAP3, RMP64, COPS5, SAMTOR, TARBP2, VMA21, UTP3, SEC11A, TSPAN31, DHX15, AIMP2, NOP9, URI1, DDX31, DDIT3, KAT14, ANAPC11, AKAP17A, CPSF2, MALSU1, ANAPC2, TRPC4AP, TMED4, MTERF4, WASHC3, MYBBP1A, MTERF2, POLRMT, AP3M1, NAA25, ZNF787, TM9SF3, PIGY, CLOCK, BCDIN3D, SEL1L, TUBGCP3, DDX28, MRPS30, PSMB6, SF3B3, YAE1, TESK1, PSMD4, WDR83OS, IWS1, HDHD5, COQ7, DNAJB12, AFG1L, RPP21, MRPS27, CCDC25, NME6, DAZAP1, ATP9B, PEX7, MRPL4, STAG1, NDUFA6, PEX14, ASB8, DPH6, ZFPL1, UTP23, HNRNPAB, CNNM3, RAB5IF, ZNF276, MCTS1, SNRNP27, XPO7, DPH3, ZC3H3, POLR2H, PSMD14, TRABD, APOOL, MED6, UBE2D2, ZFAND1, PSMA2, VPS51, PIGN, MRI1, ALKBH7, PIGO, DNAAF2, PMPCA, PSMF1, CCDC9, POP5, HERC4, KLHL12, DONSON, ZNF419, MAZ, TMED1, MRPL57, RTF1, MRPS12, OLA1, CHD9, KAT8, MTIF3, NCBP2AS2, MRPS34, TMEM11, ZFAND6, TIMM17B, FRG1, KEAP1, MAIP1, SF3B5, COG2, TRIP12, UBE2D3, OPA3, PPP1CA, CCT6A, PIGG, MRPL21, HNRNPUL1, NUDT18, XPNPEP3, THYN1, TMEM9B, EIF3D, TRMT10C, ICE1, ZNF79, ALYREF, CHMP4B, TPRG1L, UQCC3, ALKBH5, MAF1, UBE2Q1, RPS19BP1, LARP4B, LAMTOR2, MRPL36, RSPRY1, ATIC, NOB1, PTGES3, SIVA1, TTI1, USF2, ZNF410, ABCE1, ZSCAN21, LRRC28, SAFB, GNPTG, BTBD6, CLK3, NEDD8, LAMP1, KIAA1586, SNX19, SAP130, EEF1G, ZNF784, CTBP1, EIF5, TRMT2A, ANXA11, PFDN1, RAB7A, AKAP8, POLR1D, PRRC2A, RIOX1, GFM1, MUS81, WASHC5, PAK2, EMG1, ZNF596, COA6, PRMT5, CEP63, RAF1, RBM33, KXD1, ARFGAP2, COPS4, NUP37, IST1, KIN, MRPL30, GNL3L, TIMM10B, HMGN4, LIG3, PSMA5, COPZ1, RPL27A, MRPL12, TSC22D2, DNAJB6, KLHDC2, ATP5F1E, GPN1, RAPGEF1, RAB14, MRPL22, ARL6IP4, RNPS1, RNF4, DHPS, NFYB, UBE2F, SMIM20, WDR45, ZNF142, SMG5, PTCD1, REPS1, LSM4, PRADC1, MED17, PRKAG1, ZNF598, ISCA2, NHLRC1, EFL1, RAC1, HEATR6, OST4, NDUFS5, PSMD3, ZNF205, SS18L2, TRAF6, CZIB, AAR2, MRPS28, USP39, HINT1, ELP2, CHTOP, WDR11, CSNK2A2, JTB, CHM, BRD7, GID4, EMC3, ZBTB44, NAA20, UPRT, DNTTIP2, UBE2V1, PPP2CB, PKN1, EXOC5, STOML2, MAP2K2, HEMK2, GGA3, WDR26, SAYSD1, MRPS2, PREP, HERC2, ZFYVE1, ZCRB1, NUDT21, GET4, CD81, SGTA, PABPN1, TADA3, PIGK, KANSL2, GNL2, PDCD2L, LEMD2, TRIP4, ZNF654, BRD8, ZNF316, MRPL37, ZNF358, BLZF1, GLRX2, ATG101, TIMM8B, COMMD4, ARIH2, SMIM10L1, NDUFA1, ALG3, ARF1, MIOS, NTAN1, GPN2, VDAC2, DVL3, PSMA1, SF3B6, POLR1F, TRMT61B, RPUSD4, BRAP, AZI2, TRMT1L, MTRF1L, DHX8, WDR53, TIMM29, PAK1IP1, CAPN7, HGH1, GARRE1, POLR2M, BTF3, MRPL42, RABIF, ZBTB35, BOP1, VPS28, RNF31, EAPP, RARS1, SUN1, NRBP1, PDCD2, YIPF3, PPP1R2, MTO1, VPS37C, SET, TAF6, UBA3, RDH14, ASF1A, AARS2, PRPF19, DDX56, SPAG7, TATDN3, TIMM21, CUTC, RNF167, HBP1, ERCC4, DRG1, SPCS1, CHMP1A, POLR2C, GBF1, UBAC1, YIF1A, DNAJA2, AHSA1, PFDN4, RCOR3, MRPL16, LIPT1, TOM1, CCNH, GADD45GIP1, RALY, SQSTM1, SRP54, TSLIG3A, CCNDBP1, SARAF, BAZ1B, EIF1AD, AP4E1, PEX13, MICU2, TMEM259, FIBP, PSMD2, CNEP1R1, NBR1, PIAS4, LYSMD3, GPANK1, BORCS8, LAGE3, PPP1CB, GPR107, DET1, MRPL14, TMEM203, ING3, MRPL18, GTPBP3, TSG101, INPPL1, ZNF688, TIMM44, USP38, HMBS, DDX6, ANAPC16, RGL2, TAOK2, SERBP1, ZER1, MRPS22, TLK2, CEBPZ, CCDC59, VPS11, DCTN2, RPRD2, WDR5, MRPL39, OXA1L, POLR2G, CARD19, BET1L, PSMB7, UBE2J2, FHIP2B, RPAIN, TOR1AIP1, ANAPC5, YIPF4, NDUFA3, PATL1, EEF1AKMT2, RPP14, ZNF282, MED29, COX6B1, PCGF1, NBN, SLC25A20, PSMD6, CCM2, ATG4B, TIMM22, ST13, RPUSD2, CDC42, ZMYND19, MTREX, FBXO7, GORASP2, VPS29, BCL2L13, COG3, GOLGA1, ARMC8, RIOK3, GOPC, MTX2, GMEB2, CDK9, RANBP3, SNX11, RAB1B, OTUD4, POLR2B, ASDURF, PSMB4, CPSF1, SCYL2, MRFAP1, OCEL1, MUL1, IRF2BP2, TXNL1, SNRNP48, DIABLO, TGFBRAP1, PELO, IER3IP1, UVSSA, METAP1, PIN4, PRMT3, ZBTB48, TAMM41, SELENOO, BECN1, METTL16, MTG2, VPS8, NUP58, TIAL1, UFL1, TFB1M, RPL36AL, UMPS, ZC3H6, ACBD6, POLR2J, INTS12, RRP1, RBCK1, TANGO6, MRPS9, PDAP1, HDDC3, SOCS6, CHMP7, VEZT, SEC22A, SLC25A28, CCDC22, NTHL1, MRPL52, PSMB2, THOC5, SCRIB, ALKBH4, HNRNPK, DHDDS, GMPS, NUP98, BAP1, MRPL20, SH3BP5L, VAMP5, APPL1, USP10, VTI1B, KPNA1, CCDC47, MAPDA, RFNG, SLC25A26, SMNDC1, SMG8, PSMD1, MMADHC, MAP1LC3B, NAA35, KIAA1143, PCBP2, PYCR3, ELP5, QTRT1, NDUFAF4, TMEM223, PRKRIP1, NOL7, RAVER2, RHEB, PSMG2, EIF5B, DNAJC4, PUF60, CEP20, MRPS18B, SNRNP35, EEF2, MTPAP, ZBED5, ECD, SCRN3, COG6, PSTK, BCL7B, UBXN6, PRCC, UROS, PAAF1, RP9, ZCCHC9, BCAS2, TMEM101, HS1BP3, TNKS2, PSMD8, G3BP1, LEMD3, TMEM186, EFTUD2, BLOC1S2, OSGEPL1, NOL11, TSC2, CNOT7, TMEM242, METTL25B, EIF4B, KDM5C, E4F1, WDR45B, BCORL1, DEDD, PSMG4, ZNF513, ESS2, XRCC1, FTSJ3, ZNF705A, YARS2, MTFR1L, CYTH2, PHETA2, THAP12, NOL12, STX5, CPSF4, FAAP100, MIMS1, PAPOLA, VAMP7, EIF2B5, RWDD2B, GPS1, WDR77, TMEM168, ATXN7L1, THUMPD1, HSPBAP1, CNOT2, CDC37L1, GET3, EIF4ENIF1, CIAO1, COA8, DHX29, ABCB7, ZNF771, CIAO2B, TSR3, NBAS, TSR2, TEX261, LONP1, FAM8A1, MRPS18C, VPS72, MRPS24, DLST, CC2D1A, COMMD5, FBXW8, PGAM5, PDCD6, MRPS15, POP4, TIMM17A, RNF181, PSMC4, SLC25A46, ADPRH, ZNF524, GEMIN7, MRM3, CSDE1, EXOC3, TMEM126B, SREK1IP1, JAGN1, ORC4, TBC1D15, TRIM41, MAPKAPK5, VAPA, PCIF1, MSL3, NOL10, SLC25A3, NVL, TOMM40, KRTCAP2, HNRNPL, NKIRAS2, ATPAF1, DCAKD, HBS1L, ABHD10, UBL5, CNBP, SNAPIN, RPF1, SLC49A4, ZNF507, MRPS5, GTF2H1, TCEANC, UBE2I, OXSR1, TEX10, ZNF407, PNPT1, ING5, CDC27, NELFB, MRPL43, ILKAP, ENGASE, THAP7, HDAC4, NDUFB3, IRF2BP1, MTMR1, EIF2S2, SCNM1, NDUFAF8, PPP6C, TMEM161A, SETD4, PHOSPHO2, ITPA, DYRK1A, ATMIN, ERAL1, EIF4G2, LMF1, RMDN1, FIS1, EMC4, HNRNPDL, TRIR, COMMD6, VIRMA, ANKRD10, PPIE, DEF8, PPM1B, MRPS7, GPAA1, CNIH1, DRG2, YTHDF1, VCP, VPS18, DERL1, NMD3, NUDCD3, NDUFAF6, RING1, PNPLA8, NDUFAF3, DUSP11, TFAM, USP7, THAP11, RWDD1, METTL5, DHODH, SRRM1, RBM19, THOC7, CMC2, PSMB5, IKZF5, PAF1, TAFAZZIN, FOXK1, BOLA3, APTX, ANAPC13, TMEM147, ASNSD1, DNAJA3, ZNF18, KIAA2013, PHPT1, SF3A2, BLTP3A, DOLK, NELFCD, FASTKD1, DPM1, ZCCHC4, DCAF1, SEC24B, PDF, NOAZFP, LENG1, PDPR, MRPS11, CCDC61, RPS25, SMU1, LRRC57, N4BP2L2, GDI2, HNRNPLL, CBLL1, UPF1, ARNT, PSMG1, UBXN1, EPN1, THAP8, CUL1, DDX47, IGBP1, PHB2, HUS1, RBM10, COG5, TAF11, HSD17B8, CCNC, U2AF1, AVEN, SNF8, PAM16, AURKAIP1, PES1, TTC32, SNU13, TIMMDC1, MED31, DRAP1, METTL21A, SSBP1, SCFD2, ERP44, ZFP64, ELAC2, CHURC1, TCP1, TBC1D17, FBXO28, ENTR1, MORF4L1, VPS39, DYNC1I2, THAP3, SARS2, ZFTRAF1, NEK7, DAPK3, COQ4, CHUK, TYW3, RBM8A, SMG7, TMEM129, MGRN1, PPIH, RAB5B, FBRSL1, NAA50, PA2G4, CHCHD7, HMGB1, UBR7, POLR3E, RTRAF, STYX, TRAPPC5, ATP5PD, COMMD1, TIMM9, POLR1B, SH3GLB1, WHR1, PSMD12, MED10, TSFM, THRAP3, EDF1, SRPRB, ADNP2, SARNP, AP4B1, NSA2, DUS3L, SFT2D3, ZNF175, AIMP1, ZDHHC7, PIK3R4, HINT3, OSBP, UBA1, LSM2, MED15, EXOSC10, RPL37A, NCSTN, BRF1, ZNF143, SLC25A38, TRNT1, GTPBP4, SYAP1, USO1, RIOK2, YBEY, MTF1, MDM2, ASMTL, ATG16L1, FLII, STAMBP, SENP3, ZNF770, NRDC, MBD3, SNW1, CCT4, EIF2B1, SCAMP3, KARS1, CMC4, PBDC1, NGDN, TBL2, SNX17, FBXO8, PPP4R2, YKT6, EIF4A2, NUP50, UBAP2L, EIF4A3, RSL24D1, SCAF1, TTC4, RPP25L, EPS15L1, UBE4A, CCDC43, NCBP1, INTS6, ADPRS, COPS8, HTRA2, EXOSC8, POLR2K, MRPL49, PPWD1, DMAC2, UTP18, LARS1, DPH7, BAG6, MMS19, NAA80, ADAT2, RAB33B, PEMT, OARD1, BLOC1S1, GPN3, PUM1, FOXO4, SIAH1, LARS2, CARS2, NDUFB2, CASC3, TRIAP1, COPE, RAD52, MRPS10, FAM177A1, DOHH, UBR2, RGP1, PIK3C3, FTSJ1, BCS1L, RNF126, ABCF1, COMMD3, LATS1, CIRSR, WDR33, TMEM214, PTRH2, NRDE2, AUP1, NAA10, NAIF1, RBAK, MYNN, NDUFB4, GHITM, ZNHIT6, EED, VPS37A, TAF5L, TFG, TRAF2, CELF1, KCTD3, UBA52, RAN, RBX1, RAMAC, ABCF3, LSM3, UBFD1, SEH1L, UBB, PPID, NDUFB11, MCAT, R3HDM2, RNASEH1, RABGGTB, VTA1, PSME3, PUS3, TAF2, ERCC1, LSM14A, PSMD11, AGFG1, ABRAXAS1, CHCHD2, NCAPH2, KDM1A, TRMT5, MRPL2, WASHC2A, SMDT1, MRPL51, OSER1, MRPL58, SRRT, EDC4, NFKBIB, WDR74, EIPR1, RXRB, PPP1R15B, TRAPPC12, POLR3C, FIG4, PET117, MRPL3, SURF2, MTOR, ATP5F1D, NENF, ZPR1, DMAC1, CALCOCO2, AP3D1, ZCCHC10, RRAGA, TOMM22, DAD1, FAM222B, CCNK, PHF5A, UTP25, CDC37, RBM18, CCT7, TMX1, SMC1A, IPO5, ANKRD49, MED19, MRPL11, CARM1, STAM2, PSMA6, MAMDC4, KIAA0232, FHIP2A, TMEM62, DPH1, MAP7D1, ACTR1B, JMJD4, SNRPC, ARMH3, SLC25A43, ZC3H7A, ARL14EP, MRPL50, IKBKG, DPP9, CIBAR1, RNFT1, SMARCAL1, RNF7, ZFAND3, RNF185, TRMU, NMT1, RPLP1, CDC123, ACTG1, RBM25, CDC23, RAB10, GTF3C6, KRR1, PIR, NDUFAF5, ZNF691, HYPK, SBDS, SUPV3L1, COMMD8, ABRAXAS2, PRPF38A, DND1, GOSR1, BOLA1, TPRA1, AKT1S1, PHF2, ELF2, NFIC, SMIM11, RANBP1, EXOSC9, UTP11, EIF2S1, ZNF622, PIGH, TXNRD2, SF3A1, MAP3K4, NSFL1C, QRSL1, MRTO4, MRPS21, G2E3, RAB1A, EMD, EGLN2, C1QBP, ST7L, MRPS35, RAB3GAP2, TUBGCP2, ALG12, DNAJC8, FASTKD2, LAMTOR5, GNPAT, RBM22, LARP1, PEX2, ETFRF1, MRPL9, SENP2, MAPK1IP1L, PITRM1, PMPCB, PTPN23, WDR70, IBTK, HEATR3, SF3B2, CLPX, RBM28, NDUFC2, IPO9, DIS3L, RPUSD3, SPRYD4, TMEM175, CHCHD1, NUBP1, CPSF7, PKNOX1, RNF14
